Paper: PMC3766294
Source: Rummagene, which extracts columns of genes from supplementary tables. Genes are given as human symbols even where the study used another organism, and not in the table's order.

Column: rrt022.pdf-8-Gene; supp_rrt022_rrt022supp.doc-0-gene
Caption: Supplementary Data
Genes (15): HPR, MMP8, EGR3, ELANE, SLC1A7, COL17A1, IFIT3, DEFA4, PTGS2, FOXA1, S100P, HP, GSTT1, SLC1A2, ADARB2

Column: rrt022.pdf-9-Unnamed_0; rrt022.nxml--Gene; supp_rrt022_rrt022supp.doc-1-gene
Caption: IL3, IL1**6**  Partial list of down-regulated genesLAMA3ADAM2GPR64ZNF804AGSTA1NOX4RGSL1FOSL1DPP10GAD1GSTA5NRG2NME5CMA1MUC17COL13A1OCLN
Genes (17): OCLN, NRG2, ADAM2, RGSL1, ZNF804A, LAMA3, GSTA5, CMA1, NME5, FOSL1, GSTA1, ADGRG2, COL13A1, NOX4, DPP10, MUC17, GAD1

Column: rrt022.pdf-10-Gene; supp_rrt022_rrt022supp.doc-2-gene
Caption: Supplementary Data
Genes (10): LTF, RSAD2, KDR, IL16, DCSTAMP, OSM, IFNA21, IL3, CEACAM8, TPO
